Paper: PMC8816849
Source: Rummagene, which extracts columns of genes from supplementary tables. Genes are given as human symbols even where the study used another organism, and not in the table's order.

Column: main.nxml--Name
Caption: 100 TPMs, although only ADAR1 and APOBEC3A appeared somewhat upregulated in SARS-CoV-2 infected samples (**Table 2**)  RNA editing enzymes. For ADAR and APOBEC3 genes, the fold change (FC) and corresponding p-value are reported for each comparison, plus the Mean expression levels per individualADARADARB2ADARB1APOBEC3AAPOBEC3CAPOBEC3G
Genes (6): ADARB2 ADARB1 APOBEC3A APOBEC3C APOBEC3G ADAR

Column: mmc1.xlsx-PD-SARS-neg_vs_CTRL-Name
Caption: Supplementary Table 1List of differentially expressed genes. For the three comparisons, Positive Donor SARS-negative vs. control, Positive Donor SARS-positive vs. control and, Positive Donor SARS-negative vs. Positive Donor SARS-positive, the Gene name, log2 fold change, Bonferroni-corrected p-value, gene description and averaged expression level in the three conditions were reported
Genes (430): WDR31 PLAUR MYLIP PXDC1 BTG3 ARID5A CNOT1 ZNF503 SLC41A1 ARL8B KRT6A DENND5A FAM107B NKX3-1 RAN NFKBIB HELZ2 ELOC BLOC1S6 KCNK1 IFIT3 EIF1 DRAM1 RRP15 JUND MT2A RAB18 DCAF13 ADAMTS9 EIF4H NOL9 TUBB6 G0S2 ADNP2 PHLDB2 CXCL2 PFKFB3 ANK3 GADD45B PPP1R18 DDX3Y DNAJC25-GNG10 HSPH1 PAWR CCNL1 HSPA6 NRIP1 THBS1 MAP4K4 PPTC7 LRRFIP2 RIPK2 DNAJA4 KCNJ14 MANF MEMO1 NET1 CSGALNACT2 DIPK2B ADM SDE2 CENPL H2AC19 RAB21 BIRC2 HSPA5 CSF1 MCL1 HYPK MIMS1 SLC16A1 GPATCH4 MEDAG ST3GAL1 GOLT1B AQP5 PANK3 MAP2K3 DCP1A CYCS POLR1F MGLL SACS TARS1 BZW1 PLK2 B4GALT1 LAMA2 MIDN RBM3 DNAJB11 TOMM40 DKC1 XAF1 SPRY2 ZPR1 RASSF8 DUSP8 EGR1 TLE3 ICAM1 ABL2 CXCL1 CSF3 DNAJB1 RELT S100A8 TSC22D2 CHMP1B EIF4A3 SOX4 TNFAIP3 PALM2AKAP2 IER5 TP53INP2 SLC38A10 SESN2 SRSF5 TCERG1 PMP22 HNRNPC AKIRIN1 NAMPT KRT13 DGKD BMP2 TRPM1 HK2 NOP16 TMEM70 PTBP1 PTX3 TFG MTPN XBP1 FGFR1 EIF1AX SAMD12 CREB3L1 MTHFD2 SERTAD2 HMOX1 AK4 PFDN2 PARP14 KLF10 DNAJA1 PSMD11 PIM3 UGCG CHMP4B FUS DNAJB9 SRSF3 IER3 ADAMTS4 USP12 PTPN1 TM4SF1 ABCF2 REL ETS1 SEC61B HIPK2 BASP1 NFKBIZ CDKN1A TBX3 VASN MRPS24 CEBPG SERPINE2 MX1 ATP13A3 SUB1 PFN1 ZC3H12A PPP4R2 BMX FAM177B SPSB1 VEGFA MT1A S100A2 ANKRD26 MEX3C FOSL2 CXCL3 RAPH1 TRIB1 RRAGC MSN ZDHHC9 EIF4G2 TRIP10 SPRED1 PNPLA8 SEC61A1 SKIL KLHL21 SPRR2A HMGA1 CDV3 TSPYL1 LAMC2 SLC7A1 UFM1 CCL20 CA13 WDR43 EIF4A1 GCLM CNOT2 SAMD4A EIF1B HEXIM1 EIF5 DYRK3 CDC73 PGM2L1 ID4 FAM3C PPP1R15A SRSF1 HEG1 ARRDC3 C1QTNF1 ODC1 HNRNPDL SEC61G APOBEC3A PGM3 NFKBIA ZFAND2A MAPKAPK2 GNL3 SRSF7 MTHFD2L IFI6 PIM1 GRWD1 BAG3 IL11 TFPI2 IL6 RND3 LMCD1 NCOA7 PNP MRTO4 PMAIP1 WARS1 SF1 TGFBR1 HNRNPAB MMP12 CDC42EP3 LRRC59 PPP3CC ID2 CEBPZ CEBPB CCDC50 CYLD DDX21 FBXL17 MAFB NFKB1 INHBA FAM241A ZNFX1 SDC4 PLK3 SERPINB8 HNRNPR SDF2L1 PATL1 UTP3 ISG15 YRDC RHEB YBX3 TUBB4B CXCL8 SPRR1B RAB5A FBXO9 HSPA9 ENOSF1 EIF3B CCDC71L ILF2 PAK1IP1 PRNP SAT1 MMP1 PLCD3 NBPF9 CCK SPHK1 FDX1 MMP3 RALA XPO6 CDK6 UBE2J1 SLC39A14 TSACC HNRNPH3 AHR ANKLE2 ATF4 CCL2 NIP7 UGDH PNO1 NINJ1 PSMC4 HERPUD1 ACKR3 CHMP2B TNFAIP8 SRSF2 WTAP PNRC1 CCDC47 SLC7A11 GNG5 TOMM34 PLSCR1 IFIT5 RELA IFIH1 RYBP DUSP5 SRGAP1 GRPEL1 KPNA4 IRF1 CTSL PRELID1 CRYAB UPP1 SOD2 SLC2A1 ARF6 TOMM5 AKR1C2 PHLDA2 RSAD2 BTG1 SRPRB STAT1 NXF1 KHDRBS3 H1-10 PLIN2 STC1 SBDS EIF5AL1 NRP2 MALT1 UAP1 DNTTIP2 SIPA1L2 IRF2BP2 TNFRSF12A UCK2 RBKS TXN CD55 EBNA1BP2 EMP1 SURF4 IFIT2 HSPA1B GCH1 GADD45A PTGS2 EXOSC6 IRF7 TAF13 MB21D2 TES ZBTB21 HSPA1A NXT1 OTUD4 PLD1 VCP C11orf96 ERRFI1 ATP2B1 TUBA1C CXCL5 RIPOR1 MX2 RABGEF1 TIFA SLC25A37 TLNRD1 ANXA5 IER2 TPBG CXCL6 FOSL1 CCN2 NGF KRT19 SYNCRIP BRIX1 PTP4A1 H3-3B MFSD2A SYPL1 IVNS1ABP ETS2 PDLIM4 GTPBP4 EHD1 TNFAIP2 CSRNP1 RBM8A KLF4 LLPH SOCS3 PLCXD1 BAZ1A CD44 AKR1C1

Column: mmc1.xlsx-PD-SARS-pos_vs_CTRL-Name
Genes (210): TUBA1C CLMP ODC1 DCT ADAMTS9 ERICH5 RALA PGM2L1 FKBP5 SLC39A14 DOCK4 RCC1 NAMPT IL4R SOD2 BIRC3 SEC61G YARS1 IL6 TFPI2 HSPH1 MT2A ANGPTL7 MXRA8 TOB2 ARID5A BGN PLEKHA5 RSAD2 MEIS1 GNL3 CXCL3 CSRNP1 CEP126 PAPPA CYCS STC1 TSC22D3 GSTO1 CXCL5 PSMB2 CSGALNACT2 PRELP IER3 GSN CXCL2 ID2 GOT1 PDZRN4 SOD3 DOT1L GCLM SSPN FAM3C SOCS3 PTP4A1 POMP AKR1C2 FAM177B CYLD MEDAG SESN2 COMT ISG15 RASSF5 MTHFD2L CXCL1 CXCL8 SLC30A4-AS1 BICDL2 CD34 TNFAIP2 CPAMD8 BASP1 FAM107B RAB13 TFAP2B STAT1 ISLR UPP1 ATF3 NT5E SLC2A1 NGF MMP12 TNFAIP3 CLU WARS1 MLANA FA2H ADAMTS4 RBP4 PLEKHA4 MMP3 RAI14 GOLT1B HMGA1 TM4SF1 SAA1 UGDH PFKFB3 CCDC71L MT1E GBE1 CXCL14 LAMA2 BMP2 IRF1 ATP13A3 KRT6A NUP58 DSP NBPF9 INHBA MYOC UFM1 SLC7A11 SPARCL1 OSR2 CEMIP PSME2 ARRDC3 KRT15 RPS4Y1 PARP14 MMRN1 MYO1F COXFA4L3 ELF3 PNP PGM3 PLAUR USP9Y WTAP EFHD1 KRT12 UTY RIPOR3 POU2F2 TXNIP MMP1 DRAM1 KRT19 SKIL ABL2 OLFML3 STAT3 ZBTB16 CSF3 CXCL6 NOP16 SLFN5 IFI6 KRT13 VIT RND3 CHMP1B HYPK CCL2 CTSL SGIP1 C1QTNF1 UGCG ADARB2 MGP MFAP4 TRPM1 MTHFD2 GFPT1 SDC1 XPC FOS CFD KHDRBS3 NFKBIZ NINJ1 DDX21 GBP2 NKX3-1 HMOX1 TAF13 PIM3 AKR1C1 S100A2 LLPH DENND5A PRELID1 SEMA4A SERPINE1 DPT EBNA1BP2 MGLL C11orf96 ST3GAL1 LURAP1L G0S2 IRAK2 HSPA9 MPZL1 GMFB FGF2 FAM107A BEX3 LRRC59 DDIT3 IL11 SPRR1B MX2 PTGS2 TCEAL4

Column: mmc1.xlsx-PD-SARS-neg_vs_PD-SARS-pos-Name
Genes (113): ENOSF1 HSPA1B ELOC CXCL2 ANGPTL7 LAMA4 UBD CCNL1 CCDC59 ADM RIPOR3 NINJ1 IGF2R ATF3 PTX3 HSPA1A CDC42EP3 AKR1B15 MXRA8 MAP2K3 SRSF2 DPYD THBS1 CRABP2 PLAUR EIF1 MCL1 TRIM56 ERRFI1 SRSF5 HEXIM1 LOX FOS KLF4 IER5 PPTC7 VASN TM4SF1 TUBB4B SPRY2 NFKBIZ JUN PIBF1 S100A9 SOD3 CREB3L1 MYOC PRELP POU2F2 CCN2 MT1G TPBG H2AC19 ICAM1 JAM3 PELI1 PIM1 PTGDS CFD SLC16A1 CSF1 FOSL1 SPSB1 SLC25A37 S100A8 JUND MFSD2A NR1D1 NET1 HNRNPAB CSRNP1 TNFAIP2 TCEAL2 CD34 H3-3B MT1A SBDS CXCL14 GADD45A SLC41A1 PCED1B KLF3 RYBP DDX47 PLK2 RPS4Y1 APOBEC3A ZFY RIPK2 LYPD3 MAFB GRPEL1 IER2 GADD45B LURAP1L CTSL EGR1 DNAJB1 SOCS3 ZC3H12A IRF1 ADAMTS4 SDC1 MYLIP EXOSC6 DDX3Y KLF6 PMP22 CCDC71L ZNF503 SRSF7 H1-10 PTPN1
